Source: Rummagene, which extracts columns of genes from supplementary tables. Genes are given as human symbols even where the study used another organism, and not in the table's order.

Genes (7): CD14, ENPP3, GAPDH, IL1B, KIT, THY1, TPSB2
Column: dmso-13-1491.nxml--Gene
Caption: SYBR green method were performed using previously reported methods.11,15 Primer sequences are listed in **Table 2**  Primer SequencesTPSB2RIL1BCD14CD90CD117CD203cGAPDH

Paper: PMC7211312
